Paper: PMC7837046 (part 4 of 6)
Source: Rummagene, which extracts columns of genes from supplementary tables. Genes are given as human symbols even where the study used another organism, and not in the table's order.

Column: mmc4.xlsx-xCell_signatures_txt-Unnamed_48
Caption: Multimedia component 4
Genes (134): ADAMDEC1, BAG3, BCKDK, BCL2L11, BSN, CABIN1, CARS2, CBLC, CCL18, CCL25, CD163, CD164, CD244, CD300A, CDK2AP1, CERT1, CLDN5, CLIP1, COQ2, CTDSP2, CYP2C9, CYP3A5, DDC, DEK, DIDO1, DIO1, DIPK2B, DLK2, DPEP3, DPYS, DYNLT1, EHHADH, EMCN, EMILIN1, EPN1, FKBP15, FXYD7, GDAP2, GIMAP6, GINS4, GRID2, HNRNPUL1, HOXB8, HSD3B2, HSPB7, HTR1E, ID2, IFT27, IGFBP6, IKZF1, ISG20, ITIH4, KHDRBS2, KIF22, LCP2, LILRB1, LLGL1, LRRC15, MAPK12, MAPK8, MLX, MMP7, MNT, MSH3, MX2, NAP1L3, NDUFA10, NFATC4, NFKB1, NKG7, NUCLEOLIN, NXPH3, OCRL, OLFML2A, OSBPL7, P2RY4, PACS1, PADI4, PARK7, PCDH9, PCDHGA11, PCNT, PDLIM1, PITX3, PKP3, PLP2, PLXDC1, PNMA3, POLR1G, PPP2R5C, PROCR, PSMB5, PTHLH, RANGAP1, RAPSN, RNF4, RPL15, RPS6, RRM2, RSL24D1, SCAMP2, SDS, SELP, SGCG, SLC11A1, SLC14A1, SLC6A12, SLN, SNRNP70, SP140, STARD7, TEK, TESK1, TFRC, TJP1, TNNT3, TNPO3, TPSAB1, TRA2A, TRIM32, TROAP, TTF2, TTLL4, TTLL5, UBASH3A, UFD1, UFSP2, UQCRC2, USP36, VPREB3, WBP11, ZBTB17, ZC3HAV1, ZNF593

Column: mmc4.xlsx-xCell_signatures_txt-Unnamed_49
Caption: Multimedia component 4
Genes (131): ADAMDEC1, AGPS, AMZ2, ARFRP1, ARHGEF11, ARL6IP4, ARPC4, ATP6V1H, ATXN2L, C1orf116, C5orf15, CBX3, CCDC87, CD101, CD300C, CDK5RAP1, CELSR1, CLDN11, CLDN5, CLEC4E, CYP2E1, CYP7A1, DIO1, DPPA4, DPYS, EHHADH, EIF3A, ELF3, ELL, FBXL8, FN3KRP, FXYD7, GALR2, GDF5, GGNBP2, GPR137, GPR171, GRIK1, HAP1, HAUS3, HOXB9, HSPH1, HTN3, HTR6, IKZF3, ITGA7, ITGB8, ITPR1, ITSN2, KCNJ10, KLF1, KLHL9, KLK8, LAG3, LILRB4, LIM2, LRRTM4, LTC4S, MKRN2, MMRN2, MORC2, MYLK, MYO1F, MYO5A, MYOF, N4BP3, NCAPH, NCOA4, NDUFS5, NEK2, NFKBIB, NFKBIL1, OGN, PCP4, PDCD1, PDE6A, PHKG2, PLXDC1, PNPLA6, PPM1A, PPP1CB, PRF1, PSMC5, PSRC1, PTPRZ1, RARS1, RNF103, RNH1, RPL3L, RPS19, RYR3, S100A10, S100A2, SAC3D1, SDHB, SELE, SHMT2, SIGLEC1, SKIC3, SLC4A5, SLC5A2, SLC6A4, SOS2, SOX18, SP140, SPARC, SPR, SPTB, STAG3, STIL, TAB1, TDRD7, TIE1, TNXB, TRAF1, TRAF3, TRIM10, TRIM29, TSLIG2, TSTD2, TTN, UBQLN2, UFD1, USP47, VAMP8, VSIG4, VWF, WDR6, WNT16, ZKSCAN5, ZNF639

Column: mmc4.xlsx-xCell_signatures_txt-Unnamed_50
Caption: Multimedia component 4
Genes (127): AFF3, ARHGAP15, ATP6AP2, BCAP31, CA5B, CASS4, CBLC, CBX2, CCDC47, CD300A, CDC123, CILP, CLDN5, CLIP1, CNOT1, CUL1, CWF19L1, CYP3A4, CYTH2, DIO1, DIPK2B, DNAI2, DNAJC7, DPYS, EFR3A, EHHADH, ENPEP, EPHX1, FGFBP1, FGL2, FIP1L1, FRS2, GGA2, GRM1, HDAC3, HDHD5, HIPK1, HOXC10, HSP90B1, IBSP, INHBC, ITPKB, KBTBD4, KCNC1, KCNN1, KLK5, LAIR2, LAPTM4A, LMOD1, LTA, LY86, MAG, MARCO, MMP28, MRTO4, MYCT1, NAA16, NEK4, NKG7, NONO, NRAS, NUBP1, OCRL, OGFOD2, OS9, OXTR, PCDHGC3, PDGFB, PFN1, PLCG1, PNOC, PPP2R5C, PPY, PRKACA, PRKG2, PSMD10, PTX3, QRSL1, RBPMS, RCL1, RCN2, RNF41, RNPEPL1, ROBO4, ROM1, S100A12, S100A8, SEC22A, SELP, SERPINI1, SETD4, SH3GL1, SIM1, SLAMF1, SLC2A4, SLC66A1, SLCO1C1, SMC5, SNTG2, SRC, SRP54, STAB1, STAM, SYPL1, TAB2, TAGLN, TBX21, TEX10, THAP1, THAP10, TIMM44, TMED9, TMEM131, TNNC2, TRAT1, TTF2, TUFM, U2AF2, UBN1, UCP3, UQCRC2, VSIG4, VWF, WDR82, ZCCHC4, ZNF205, ZZZ3

Column: mmc4.xlsx-xCell_signatures_txt-Unnamed_51
Caption: Multimedia component 4
Genes (130): AAK1, ALDH1A2, ANKRD55, ARHGAP15, ASPN, ATF7IP, ATP13A1, ATP6AP2, CCDC88A, CCN4, CLEC5A, CLPP, COL5A3, CREBZF, CRLF3, CSRP3, CUL7, CYP3A5, DDX24, DDX4, DPEP2, DPYS, EDC4, EHHADH, ELF3, EPHX2, ERP29, F2, FAM120A, FBXL8, FKBP15, G0S2, GLT8D1, GPR143, GRM7, GTPBP4, H2AZ2, HECW1, HOXD9, HSPB7, IFNAR1, IFT46, IMP4, KCNA5, KCNJ13, KIF5C, LAMA4, LCP2, LCT, LILRA1, MED7, MKI67, MLC1, MRM1, NCDN, NCF4, NCR3, NDST2, NRBF2, NUP160, NUSAP1, OMD, OSM, PAFAH1B1, PAPPA2, PCOLCE, PDE4A, PDGFRB, PEX12, PLAAT3, PLP2, PLVAP, POLE3, POLG, POMC, PPM1F, PRDM4, PRKCG, PRMT3, PSMC5, PTEN, PTGDR, PTGIR, PTP4A2, RASIP1, RPE65, RPL37A, RRP1, RYR3, S100A6, S100A9, SDS, SH2D3A, SH3BP2, SIPA1L3, SIRPG, SLC16A1, SLC24A1, SLC25A31, SMARCD1, SNTB2, SNX3, SOD1, SPAG8, SRBD1, SSR4, STIL, STX4, SUZ12, TAB1, TACR2, TADA2A, TGM2, TIE1, TM9SF1, TMED5, TMEM184B, TNKS2, TNNI1, TPM3, TRAF3IP3, TRIM29, TSPAN2, UBA3, UFD1, USF2, WSB2, XPC, ZBED2, ZNF22

Column: mmc4.xlsx-xCell_signatures_txt-Unnamed_52
Caption: Multimedia component 4
Genes (128): ABCB1, AGPS, AHSP, ANGPTL4, AP1M2, BCL2L13, BIN2, BRPF1, C1orf174, CD244, CD84, CFP, CNOT8, CYP20A1, CYP7A1, DOK3, DYNC2I1, EBF2, EDA2R, EHHADH, ELOC, EPHX1, F2, F5, GIMAP4, GIT2, GNL2, GNPAT, GPSM3, HOXD10, HSBP1, HSPB6, IFNW1, ISCA1, KANK3, KCNJ10, KIT, KLK5, LHX1, LIF, LILRB3, LILRB4, LIM2, MAP3K6, MAP3K7, MAPK12, MARCO, MBTPS2, MEA1, MGAT4B, MNAT1, MYO15A, NDFIP1, NHP2, NOL10, NPTN, NSMAF, OAS1, OGN, OLFML2A, P2RX7, PARN, PCDHB11, PCDHGA11, PDE6D, PDGFRA, PFN2, PJA2, PMPCB, POLD2, POLR3E, POU3F3, PPP2R5C, PRKD2, PSME1, PTGDR, PTPN11, PTPN4, PTPRR, RAPGEF6, RARA, REV1, RRAS2, RRS1, SAMSN1, SCARF1, SCGN, SCN3A, SCRT1, SDC1, SH3BP2, SIRPG, SLAMF8, SLC11A1, SLN, SMARCE1, SOCS3, SP3, SPATA7, SPTA1, SS18, TAL1, TBX5, TCAP, TCF25, TCTN3, TGOLN2, THY1, TM9SF1, TNFRSF13B, TNNT3, TREM1, TRIM3, TRIM46, TRPM1, UBA2, UBAC1, UBE2E1, ULK4, UPF2, UQCR11, USP36, UTP6, VWF, WASHC4, ZNF282, ZNF750, ZZZ3

Column: mmc4.xlsx-xCell_signatures_txt-Unnamed_53
Caption: Multimedia component 4
Genes (121): ABCC9, AGPS, AICDA, AMOTL2, ANKRD55, ANO2, ARHGAP15, ATG9A, ATP2C1, ATP6V0E1, BAG3, CHST5, CLEC3B, CNKSR1, CSDC2, CXCL12, CXCR2, DAO, DNAI2, DNASE2B, EIF3H, ENPEP, EPHX2, ESS2, F5, F9, FBXL4, G0S2, GGA2, GIPC1, GJB4, GMEB2, GTSE1, HOXD11, HRH4, HTR5A, HYAL2, IFT46, IMP4, KCNAB1, KIF5A, KLF1, KLHL9, L1CAM, LILRA2, LILRB5, LOX, LPL, LSR, LTA, MKI67, MLX, MRTFA, MSH3, MUC6, MYOM1, NAA15, NAGPA, NOL7, OAS2, OBSCN, P4HB, PABPC4, PAK2, PCDHGC3, PCID2, PCIF1, PDGFRB, PEX2, PHF7, PHKG1, PKD2L1, PKNOX2, PLAT, PLP2, PPIB, PPID, PRF1, PRPF19, PTGDR, PTPRA, PTPRC, PVALB, QRSL1, RBM39, RNASE2, RNF220, SASH3, SDS, SELE, SFXN1, SGCA, SIGLEC7, SLAMF8, SLC26A4, SMNDC1, SNAPC2, SNAPC4, SORCS3, SORL1, SPAG9, SRP9, STAP1, STX5, SYT5, TAL1, TATDN2, TG, TIMM10, TMEM41B, TNFRSF13B, TPM1, TRAF3IP3, TTN, UBASH3A, UFD1, USP14, USP15, VSIG4, ZBTB6, ZNF471

Column: mmc4.xlsx-xCell_signatures_txt-Unnamed_54
Caption: Multimedia component 4
Genes (121): ACBD3, AGAP2, AIPL1, ANGPTL4, ARID5B, ARPP21, B3GNT3, BCL10, CCR2, CD163, CDC50B, CEP55, CLPB, CPA4, DCLRE1C, DIO1, DPPA4, EHMT2, ENOSF1, F13B, F2, F7, FBP2, FTO, GABARAP, GIT1, GPR85, GPR87, HAMP, HPGD, HSPB6, ICOS, ID2, IL12RB1, ITGB1BP1, KIAA1614, KIF17, KIF2C, KRT2, KRT6C, LAX1, LGALS3, LILRB4, LOXL1, MARCO, MBTPS1, MLLT11, MPL, MS4A5, MT3, MYH4, MYO16, NCOR1, NDFIP1, NEK2, NSFL1C, OCA2, PCDHGC3, PFN1, PGK1, PLN, PLXDC1, PODXL, PPP1CB, PPP2R1A, PRDM11, PRG4, PTGDR, PTGER1, PTPN4, PTPRCAP, RARS1, RBM10, RGS11, RGS16, RGS19, RHCE, S100A6, S1PR2, SDS, SFRP4, SGCG, SH2D1A, SH3GL1, SIGLEC9, SIPA1L3, SKIC3, SLC25A3, SLC30A10, SNTB2, SNX11, SNX5, SOX15, SPCS1, SSB, STAP1, SUPT6H, SURF2, TADA2A, TARS1, TEC, TG, THAP10, TMSB10, TMUB2, TNNC2, TPD52L2, TPM2, TRAF3, TREX1, UBE2Q1, UCP3, UFC1, USP36, USP5, VPS54, VWF, YIF1A, ZKSCAN3, ZNF219, ZZZ3

Column: mmc4.xlsx-xCell_signatures_txt-Unnamed_55
Caption: Multimedia component 4
Genes (119): ADAMDEC1, ANGPTL7, ARHGAP15, ASPN, ATP6V1F, BMS1, C12orf43, CD163, CD84, CDC42EP2, CLEC1A, CLPP, COLQ, CRISP2, CSRP3, DIPK2B, DNAI2, DNASE2B, DPYS, EIF1B, EIF2B2, ESRP1, EXD3, F5, F9, FABP1, FCRL2, GABARAP, GCC1, HAUS3, HERC1, HSPA2, IL21R, INHA, ISYNA1, ITPR1, KDELR1, LAPTM4A, LECT2, LILRB2, LILRB4, LIMD2, LONP1, LSR, LUM, MAP3K13, MAP7D1, MBP, MCF2L2, MED25, MKI67, MPO, MRPL3, MRPL40, MRPS18B, MS4A4A, MYH8, MYOT, N4BP3, NAP1L2, NFKBIB, NSMAF, PAEP, PAPPA2, PDE3A, PGLYRP4, PHLDA2, PITPNA, PLXNB3, PNMA3, PPARG, PPID, PPP1CC, PPP1R3C, PRKACA, PRKAG1, PRPF40A, PTPN4, PTPRA, PURA, QRSL1, RAD17, RBM25, RIT2, RORA, RPL4, S100A10, S1PR2, SEC62, SH3GL2, SIGLEC8, SLC16A1, SLC24A2, SLC2A4, SLC49A3, SNX4, SPRR1B, SSBP1, STAP1, STXBP3, TBX5, TFEC, TMEM11, TMEM185B, TMEM9B, TMSB15A, TNFSF4, TOP2A, TPSAB1, TRMT61A, TSN, TSPYL1, TUG1, VPS54, VSIG4, YWHAE, ZNF471, ZNF81, ZWINT

Column: mmc4.xlsx-xCell_signatures_txt-Unnamed_56
Caption: Multimedia component 4
Genes (120): ADCK2, AGPS, AKAP4, ANGPT4, ANKRD55, ATP6V0E1, ATP6V1F, BCL10, CALCOCO2, CCN4, CD180, CDC16, CNIH4, CRTAM, CUEDC2, CUL7, DDX27, DDX31, DPEP2, DYNLRB1, EDA2R, EHHADH, EPN3, F10, F7, F9, FGA, FKBP15, FST, GAR1, GGA3, GMPPA, GPR87, HPGDS, HRH4, IGFBP4, IGSF6, IRF4, KCNA2, LIN28A, LMAN2, LONP1, MAP1A, MAP2K1, MAPKAPK5, MITF, MMRN2, MNAT1, MOSPD3, MUL1, MYF5, MYOZ1, NCAM1, NEUROG1, NMT1, NOP53, OBSCN, OIP5, ORMDL2, PARK7, PAX3, PFN2, PIKFYVE, PLA2G2D, POLR2J, PPIH, PPP1CA, PPP2R5D, PRKG1, PRPF38B, PTEN, PTGER2, PTGIS, PTPRC, PZP, RBL2, RFX2, RNF103, RNF2, ROBO4, RPH3A, RPL10, RTN1, RTN3, S100A12, SETD5, SH3GL3, SLC35A2, SLC35A5, SLN, SMOX, SNTB2, SPC25, ST14, STAP1, STMN2, TARBP2, TBC1D13, TCAP, TCF21, TEC, TFB2M, TIMM50, TNNT3, TRDN, TREML2, TRIP4, TUBG1, UBE2D1, UBE2D2, VCAM1, VCL, VPREB3, VSIG4, WDFY3, WTAP, ZBTB39, ZNF205, ZNF674, ZXDB

Column: mmc4.xlsx-xCell_signatures_txt-Unnamed_57
Caption: Multimedia component 4
Genes (114): ACAP2, ADAM12, ANP32B, AP1M2, ARL8B, ASXL2, ATP6V1D, ATP8B4, BTNL8, C7orf25, CBX3, CCDC90B, CD163, CDC14A, CDC50B, CDIPT, CHMP7, CLEC10A, CLEC5A, CLPP, COMMD9, COPS6, CTDSP1, EIF2B2, EIF2S2, ENPEP, ESRP1, F11, F13B, F9, FAM124B, FERMT1, FGB, GLRX2, GSTO1, HSP90B1, HSPB6, IQCC, ITGB3, ITSN2, KCNA4, KCNC1, KIF26B, LILRB1, LONRF3, LSM2, MARCO, MATN2, MBL2, MRPL20, MSH3, MYH11, MYOM1, N4BP1, NDUFA3, NOTCH4, OBSCN, PAXIP1, PDE3A, PDE4A, PGM1, PJA2, PPP1R13L, PPP6C, PRF1, PSMB4, PSMB7, PTGIR, PTN, PTPRCAP, PTX3, REM1, RFX1, RGS1, RGS13, RHOF, RHOT1, RPA1, RPL35A, RSRC2, SEMA6C, SH3BP2, SH3GL2, SLC5A7, SMG5, SMG7, SOX4, SPTB, SSBP1, STAB1, STOML2, TBC1D9B, TBX1, TFDP1, TGFA, TM2D3, TMEM115, TMEM39B, TNFSF18, TOP2B, TRAT1, TRPM1, TSPAN13, UBE2D3, UMPS, UPK3A, USP10, VCL, VDAC3, WDR47, ZDHHC6, ZNF212, ZNF638, ZNF768

Column: mmc4.xlsx-xCell_signatures_txt-Unnamed_58
Caption: Multimedia component 4
Genes (111): ABCC9, ACBD3, APOBEC2, ARHGEF11, ARHGEF18, CCDC81, CD300C, CEP55, CIAO1, CLEC3B, CLEC5A, CNBP, COX5A, CPSF1, CPSF7, DERA, DOK3, DYRK1B, EDC4, EPHX2, EPN3, ERLIN1, F10, F13B, FABP1, FBP2, FBXO38, FGG, FKBP15, GGCT, GIMAP4, GPATCH2, HDAC7, IGSF6, IL17RA, KCNC3, KCNK1, KIF21B, KIF4A, KIRREL1, KRT19, LILRB1, LRRFIP1, MC4R, MDK, MFAP5, MKNK1, MME, MS4A5, MTMR2, MYCT1, NDUFA5, NDUFB4, NECAP2, NEK2, NGLY1, OMG, P2RY10, PDCD6IP, PDE3B, PDE6D, PRELP, PSMA3, PTP4A2, PTPN11, PTPRN, PURA, RAB3B, RAB5A, RARA, RBM19, RIC8A, RPN1, RPN2, S100B, SELP, SLC2A9, SLC35E1, SLC49A3, SLC6A1, SMC5, SNX4, SOX11, SPG21, ST7, STAM, TAOK2, TARBP2, TEK, TM9SF1, TMED1, TNNC2, TREM2, TRH, TTC27, UBASH3A, UBE2G1, UBE3B, UNC119B, VPREB3, WDR46, WDR6, WNT2, XDH, XPNPEP1, ZC3H3, ZFTRAF1, ZNF282, ZNF701, ZXDB, ZXDC

Column: mmc4.xlsx-xCell_signatures_txt-Unnamed_59
Caption: Multimedia component 4
Genes (115): ADAMDEC1, AHNAK, AKAP13, ARC, ARHGAP17, ARL6IP4, ATP6V1F, BCAP31, BET1L, CAMK1G, CAND1, CCL4, CD300C, CDC50B, CHAF1B, CIAO1, COPZ1, CORIN, CPAP, CYFIP1, DAP3, DNAJC13, EIF3A, ELL, ETHE1, F11, F2, FABP1, FAM168B, FCRL2, FERMT1, FGA, FGL1, FIP1L1, FXYD7, FZD7, GTPBP4, HAUS3, HS3ST3B1, HTRA2, IL17RA, KANK3, KCND3, KCTD5, KIF5A, LAPTM4B, LDB3, LFNG, LILRB1, MAP7D3, MED20, MEFV, MEST, MMP8, MOGAT2, MS4A4A, MTO1, MYOT, NDEL1, NDST2, NDUFAF1, NEFM, NFKBIB, NPLOC4, OXT, PDE4B, PRG4, PRKN, PRL, PSMB2, RAB25, RAB35, RAD21, RAPSN, RARRES1, RARS1, RBL2, RELA, RGS4, RNASE2, RPN2, RPS19, SCARF1, SDS, SHCBP1, SIRPG, SLC24A1, SLC26A4, SLC6A4, SNAP25, SNTG2, SPAST, TAOK2, TAS2R14, TEK, TEX261, THRAP3, TIAL1, TNNI1, TNXB, TP63, TPD52L2, TRAF3IP3, UBB, VPREB3, WASL, WDR12, WTAP, XCL1, ZC3H15, ZFPL1, ZFTA, ZNF133, ZNF264, ZNF37A

Column: mmc4.xlsx-xCell_signatures_txt-Unnamed_60
Caption: Multimedia component 4
Genes (113): ABI1, AGAP2, AGPS, ANGPTL7, ARHGEF11, ARTN, B4GALT2, BTBD8, CCDC81, CCL8, CFAP298, CISD1, CLEC5A, CLIP1, CSPP1, CTR9, EIF3G, ESYT1, F13B, F5, FBXL5, FBXW4, FCN2, FGB, FTO, FXR1, GAS2, GFI1B, GIMAP6, GMNN, GTF3C5, HMGXB4, HPGDS, HYAL2, IQSEC2, KBTBD2, KCNIP2, KCNJ1, KIF17, KIF5C, KLHL9, LHX1, LILRA1, LILRB4, LONP1, LRRC15, LY86, MEP1B, MFAP4, MPZL1, MX1, NBAS, NDST2, NEFH, NKG7, NRBP1, P2RY4, PLEKHM2, PLP1, PMP2, PPID, PPM1F, PSMC4, PVRIG, PYY, QRSL1, RALY, RANBP1, RARRES2, RBM38, RBMS1, RCN2, RFX1, RGS5, RIC3, RNF113A, S100A14, S100A6, SAE1, SDK2, SDS, SFXN3, SHBG, SLAMF1, SLC18A2, SLC2A9, SLC66A1, SLCO1C1, SNCG, SNTG2, STAM2, TAGLN, TCTN2, TEDC2, THAP10, THUMPD1, TIE1, TMEM115, TNFRSF21, TNKS2, TNNT3, TRDN, UBE2D1, UBE2D4, UMPS, VIM, ZDHHC18, ZDHHC3, ZMYND11, ZNF214, ZNF354A, ZNF358, ZNF771

Column: mmc4.xlsx-xCell_signatures_txt-Unnamed_61
Caption: Multimedia component 4
Genes (110): ABCF2, ABI1, ADAM19, AGGF1, ANKMY1, ARHGAP15, ARHGEF11, ARPC4, ATF7IP, BLTP1, BRIP1, BUB3, C1orf116, CALCOCO2, CCDC90B, CLCA2, CLDN5, CLEC4E, CORO1B, CUX2, DDN, DDX4, DEPDC5, DNAH17, DPY19L4, EMILIN1, EML3, F9, FABP1, FGA, FGG, FKBP15, FYCO1, GATM, GNL2, GSTO1, H4C3, HAUS5, HNF1B, HNRNPR, HPS4, IGSF6, IPCEF1, KCNJ13, KIF17, KPNA5, LAX1, LILRB3, LILRB4, LZTS1, MAP3K9, MBTPS1, METTL3, MGP, MPZL1, MRPS17, MX2, NCKAP1, NEK4, NELL1, NMT1, NUSAP1, PABPC4, PAX1, PLSCR1, POU1F1, PPP1CA, PSMD13, PTH1R, RAB25, RAMP3, RBM3, RFX2, RGS4, RIOX1, RNF103, RPN2, S100A10, SAMSN1, SBF1, SEMA6C, SH3GLB1, SLC1A7, SLC6A13, SMAD6, SNTB2, SOD1, SPAG16, ST7, SYP, TAOK2, TCF25, TFCP2L1, THRA, TIMCC, TJP1, TNFRSF12A, TOMM7, TRADD, TRAPPC2L, TRPM3, TTN, UBXN2B, USP4, UXT, VPREB1, WDR74, ZNF32, ZNF471, ZZZ3

Column: mmc4.xlsx-xCell_signatures_txt-Unnamed_62
Caption: Multimedia component 4
Genes (107): ACBD3, ACTR1A, ATP6V1H, BAG3, BAHCC1, BEST1, C6orf120, CACNA1H, CALCOCO2, CCDC102B, CCL1, CCL2, CLDN5, CLEC1B, CLSTN2, COPB2, CTNNA3, DEK, DPM2, EI24, EMILIN1, F13B, FBXL8, FCN2, FGB, FGL1, GANAB, GC, GJB4, GLRX5, HRH4, HS3ST2, KRT19, LBX1, LILRA2, LPL, MANF, MEIS2, MFN1, MMP2, MOGAT2, MS4A4A, MTDH, MTHFD2, MYO5A, NCOA4, NEFL, NPY5R, PABPC4, PAX3, PDE4A, PKP4, PLCH2, PPEF2, PRF1, PROS1, PTCH2, PTPN11, PTPN4, QRSL1, RBM25, RGS1, RGS11, RHOD, RING1, RIPK1, S100A12, S100A14, SCAMP2, SEMA6C, SEZ6L, SGCA, SIGLEC7, SLTM, SMG5, SMPD2, SNUPN, SSBP1, SSR2, TAC1, TACR2, TBCC, TFPI, TLR7, TMEM222, TPM3, TREM2, TRMT112, TUT1, UBE2O, UBE2Z, UCP3, UTP6, VENTX, VSIG4, WDR6, XCL1, XPO1, YAP1, YIF1A, ZBED2, ZC3HAV1, ZFP37, ZMPSTE24, ZMYM1, ZMYM4, ZNF638

Column: mmc4.xlsx-xCell_signatures_txt-Unnamed_63
Caption: Multimedia component 4
Genes (104): ACBD3, ACTR2, AHNAK, AHSP, AICDA, APOBEC2, ARID5B, ATP2C1, ATP6V1D, B3GALT5, C1orf116, CCL4, CD84, CD93, CDIPT, CDK2AP1, CEPT1, CIRSR, CNIH4, COMMD9, COPS8, COPZ1, CSRP3, CUTA, CXCL12, DEK, DIRAS3, DNAJA2, EIF2S2, ELMO3, FABP1, FBXW4, FGA, FGG, GAS2, GHR, GLTP, HIGD2A, HRH4, IARS2, IMP4, ITGA8, KIAA0040, KIF3B, KLRG1, KRT33B, MGP, MN1, MRPL9, MT3, MYL11, NDST2, NELL2, NOC3L, NOL7, NTRK3, OBSCN, PCYOX1L, PDE6D, PGLYRP4, PGR, PHLDB1, PLXDC1, POLR3K, PPM1F, PRB4, PRPF18, PSMA1, PTGES2, PTPN7, RAB27A, RAB3A, RGS11, RIOK3, RPL4, S100A6, SCAMP2, SEC24A, SEC62, SEMA6B, SH3BP2, SIGLEC9, SIRPG, SMG5, SNAPC4, SPATS2, ST13, STX18, STX4, SULT4A1, SVEP1, TAF1B, TAL1, TCOF1, TGFB2, TMEM70, TPD52L2, UFD1, UNC50, VSIG4, WAS, YJU2B, ZFYVE9, ZNF711

Column: mmc4.xlsx-xCell_signatures_txt-Unnamed_64
Caption: Multimedia component 4
Genes (104): A4GALT, ADAMDEC1, ANKRD55, ARL8B, ARPC4, ARPP21, ATP6V1H, B3GNT4, B4GALT3, BAIAP2, BANF1, BCAP31, CCDC88A, CCL7, CCNB2, CDC16, CDKN2AIP, CGGBP1, CLEC4M, CORIN, CRLF1, DCLRE1B, DCLRE1C, DENR, DTL, DYNLRB1, FAM111A, FBXO40, FEZ2, FGA, FGB, FGFBP1, FGL1, GALNT14, GATM, GGA1, GGPS1, GLDC, GPR143, H2BC17, HAND2, HSP90B1, HTATIP2, ICOS, INVS, KEAP1, KRT83, KSR1, LDB3, LST1, MITF, MLXIP, MYLK, NAP1L2, NCAPH, NCOA4, NEU3, NOVA1, OTC, PCSK1N, PILRA, PODNL1, PSG11, PSMA3, PTPN9, QRSL1, RBM15, RGR, RIPOR1, RPL5, S100A10, SERPINB10, SFRP4, SGK1, SIM1, SIRT3, SLAMF1, SLC11A1, SLC26A4, SLC66A1, SLCO5A1, SPIN1, SSR1, STAB1, TAF10, TCAP, TFEC, TG, TGM2, TMEM147, TMEM161A, TNS4, TOE1, TPI1, TSPAN7, UFC1, USP1, USP10, VN1R1, YWHAE, ZBED2, ZNF14, ZNF394, ZNF548

Column: mmc4.xlsx-xCell_signatures_txt-Unnamed_65
Caption: Multimedia component 4
Genes (102): ALG13, ANKS1A, ANP32A, ATP6AP2, ATXN2, BCL10, CBX6, CCL8, CCN4, CIAO3, CLEC4E, COMMD4, DHRS3, DYNLT1, EIF2B2, ELMO3, ERP29, FANCI, FCRL2, FGB, FGG, FXR2, G6PC1, GC, GPRC5D, GRB14, HSPB6, HSPH1, IQSEC2, KBTBD4, KCNK13, KDELR1, KRT84, LSM1, MBOAT7, MBTPS1, MED16, METTL9, MMP7, MMRN2, MTMR6, MUL1, MYL12A, MYOM1, MYOZ2, NAP1L3, NCAM1, NCKAP1, NEK4, NPPC, NR5A2, NUDT9, NUP214, OAS1, OGFR, ORMDL2, PAX5, PCGF3, PDCD6IP, PDZD7, PEX2, PHLDB1, PIKFYVE, PPID, PSMB2, PTTG1, PYHIN1, RAD23A, RALY, RHOF, ROS1, RPL8, RUVBL1, SCAMP1, SCG3, SERPINI2, SH2D3A, SLC14A1, SLC1A4, SLC1A7, SLC5A7, SNX3, SNX5, SPG7, SSR4, SVEP1, TMEM126B, TMEM33, TNNC2, TPM3, TRPC3, TUBGCP5, UBQLN2, UCP2, UFD1, USP10, VPS54, VTI1B, ZAP70, ZFPL1, ZMPSTE24, ZNF43

Column: mmc4.xlsx-xCell_signatures_txt-Unnamed_66
Caption: Multimedia component 4
Genes (102): ACAP2, ADAMTS2, AP1M2, ARHGAP15, BAG2, BAG3, BAIAP2, BCKDK, BICC1, BZW2, CBLL1, CCL17, CIC, CLDN11, CLEC3B, CLP1, CLPP, COL5A3, COMMD9, COPS8, CRISP2, CYFIP1, DDN, FAM124B, FBP2, FGG, FGL1, G6PC1, GAR1, GC, GHR, GYS2, HES2, HIPK1, HJURP, HSP90B1, HUNK, INTS11, LECT2, LYVE1, MINPP1, MTMR2, MYL6B, MYOF, MYOM1, MYOZ1, NCAM1, NCOA4, NDUFA3, NPTX1, NSUN5, OAS2, PES1, PIKFYVE, PPP1CA, PRG2, PSMC4, RAG2, RAMP3, RBL1, RNGTT, RPL13, S100A6, S100PBP, S1PR2, SDF2, SEMA6B, SERINC3, SERPINA4, SHISA6, SLAMF8, SLC38A7, SLC39A1, SMC6, SNUPN, SOCS3, SOX10, SPARC, SSNA1, SSR4, SURF1, TAF15, TBCC, TCTN2, TFEC, TGOLN2, TLR7, TM2D1, TMED10, TMEM33, TMEM9B, TNS4, TUFM, VCAM1, VWF, ZFYVE9, ZKSCAN3, ZMYM4, ZNF195, ZNF208, ZNF747, ZNF79

Column: mmc4.xlsx-xCell_signatures_txt-Unnamed_67
Caption: Multimedia component 4
Genes (95): ABRAXAS2, ADAMDEC1, ANAPC5, AP3B2, ATXN7L1, BAG2, BAG3, BCAP31, BCL10, CCL18, COXFA4, CUL5, EMILIN1, EXOC5, FCRL2, FERRY3, FGL1, FKBP15, FXR1, G6PC1, GC, GCGR, GLRX3, GRB14, HABP2, HSPB7, IFT27, IFT56, KDELR1, KSR1, LPO, MATN4, MCM10, MPIG6B, MRPL20, MTHFSD, MYCT1, MYL12B, MYOT, NOP53, OCA2, OGFOD1, OMG, ORAI2, OXTR, PABPC4, PADI4, PCGF3, PLIN1, PODXL2, POFUT1, POGK, POPDC2, PRDX3, PRDX6, PRF1, PRKG2, PSMD13, RAPSN, RGS6, RPA1, RPL23, RPS3, SEMA3E, SF3B2, SGCD, SPG21, SPIN1, SS18, SSH3, STAT1, SYT5, TAGLN, TCOF1, TFEC, TLR8, TPD52L2, TRAPPC9, TRMT2B, TSPAN1, TTF2, UFD1, USP22, USP8, VCL, VPS53, WAS, WDR11, WDR46, WNT7B, ZC3HAV1, ZNF142, ZNF223, ZNF282, ZNF358

Column: mmc4.xlsx-xCell_signatures_txt-Unnamed_68
Caption: Multimedia component 4
Genes (97): ACTL6B, ADAMDEC1, ANKRD34C, APBA3, ARHGEF15, ARHGEF5, ARPC1A, ASAP2, ATXN2L, BAG3, CBX6, CCDC88A, CCL19, CHD9, COMMD9, CTNNA3, DDX21, DLGAP5, DNPEP, DUSP12, EBAG9, ERP29, FIRRM, GAS2, GC, GCGR, GCH1, GFPT2, GSTA1, HAMP, HAND2, LILRB4, LRRC42, LRRC59, LYPLA1, MAGEB4, MAP4K5, MINPP1, MPZL2, MS4A4A, MTG1, MYOZ1, NAE1, NCAPH, NDST2, NDUFA5, NPPB, NR2F1, OSBPL9, P2RY13, PAEP, PALM, PAX8, PCDH9, PGLS, PIKFYVE, PNOC, PSMA3, PTPN4, PYY, RBP3, RNF14, RPS6, RRM1, RSL24D1, RTN4, SCARF1, SERINC3, SERPIND1, SNTB2, SNX19, SPARCL1, STAM2, STAU1, STIP1, SYNPO2L, TAP1, TBXT, TDRD7, THAP11, THAP7, TMEM40, TNFSF18, TRIM46, TRPM3, TTC27, TUBA1A, UBA3, UBASH3A, UBE2D1, UBTF, VCP, VDAC3, ZAP70, ZNF264, ZNF701, ZNF747

Column: mmc4.xlsx-xCell_signatures_txt-Unnamed_69
Caption: Multimedia component 4
Genes (95): ABCC9, ACOT9, BAG2, CACNA1G, CBY1, CCDC121, CCL22, CENPN, CEP63, COX7A2L, CRISPLD2, CTR9, DYNLL1, DYRK1B, ENDOU, FAM193B, FBXL5, FBXO11, FUBP3, GATM, GCGR, GCH1, GCKR, GLRX2, GPN1, GPR68, GUF1, GYS2, HAMP, HAND2, HGD, HMGA2, HYAL2, IGSF6, IPPK, KANK3, KHDRBS2, LMOD1, LRRC17, MANF, MAP3K7, MCF2, MELK, MMRN1, MOGAT2, MORF4L2, MRPL12, MYL11, MYOF, NDRG1, NDRG3, NEFM, NXPH3, OBSCN, OS9, OTULINL, OXTR, PAX3, PAX6, PCP4, PIAS1, PLAA, PNLIPRP1, PSMB2, PTPN7, PTPRS, RNF113A, RNF7, RPS19, RRM2, SCRN1, SLAMF8, SLC25A24, SSR1, SSX1, ST8SIA4, STK25, TBC1D2, TCN1, TERT, TGM2, TIPRL, TMEM115, TREM1, U2AF2, UBE2D4, UQCR11, USP4, UTP6, WDR12, XPNPEP1, YKT6, ZAP70, ZNF446, ZNF639

Column: mmc4.xlsx-xCell_signatures_txt-Unnamed_70
Caption: Multimedia component 4
Genes (92): ACTL7A, APOBEC3F, ASB4, BEST1, BUB3, C5orf15, CARD14, CCL23, CD101, CD93, COX7A2L, CXCL2, DDX21, DEPDC5, DNASE2B, DOK4, DYSF, EMILIN1, ENOX1, FST, GC, GCH1, GCKR, GIMAP6, GINS1, HABP2, HAMP, HHEX, HSPB7, HYAL2, INA, KIF15, KIF17, LAMB4, LAPTM4A, LAS1L, LEFTY2, LILRB5, LZTR1, MAP3K7, MARCO, MBTPS1, MS4A4A, MYL9, NEFH, NUP62, OSBPL11, PAPPA, PCOLCE, PDE3A, PDE9A, PDHX, PIGG, POU4F2, PRX, PSMC4, PTPN18, PTPN9, RCVRN, REV1, RIN2, RNF41, RNF8, RRM2, SCRG1, SDS, SEC24C, SEMA6B, SLAMF1, SLC4A5, SMCP, SOS1, SPG21, TACR3, TBX4, THY1, TIAL1, TLR1, TMED10, TMEM184B, TRAF3IP3, TRDN, TREM2, TXLNA, TXN2, YIF1B, ZBTB1, ZMPSTE24, ZNF142, ZNF37A, ZNF548, ZNF768

Column: mmc4.xlsx-xCell_signatures_txt-Unnamed_71
Caption: Multimedia component 4
Genes (90): ABTB2, ADAMDEC1, ALG9, ARHGEF5, ASPHD1, ATF6, ATP6V1H, ATP8B4, AURKA, CCL17, CCL24, CDC123, CHD1L, CLINT1, COLQ, COPS6, COQ2, DCLRE1A, DCLRE1C, DNAI2, DNASE2B, DOC2B, ELOVL1, EMILIN1, FAM120A, FBXO40, FGD6, GCKR, GHR, GSTA1, HDAC5, HLF, HTATIP2, KCTD5, LILRB4, LRIG2, MAP7D3, MRPS11, MS4A4A, N4BP1, NELL1, NRXN1, OLAH, PABPC4, PAX2, PDE3B, PDGFRA, PEG3, PEX2, PHLDB1, POSTN, PRKCB, PSMD4, PTP4A2, QKI, RANBP9, RBM4B, RHO, RHOT1, RNASEH1, SDS, SEC62, SERPIND1, SHISA6, SLC24A1, SOD1, SPC25, ST6GALNAC2, ST8SIA2, TCF21, TEX10, TF, TFG, TMEM11, TMEM147, TMEM184B, TPM1, TRPM1, TYR, UBA2, UBAC1, UBE3A, VSIG4, WAS, WDR43, WDR46, ZNF214, ZNF500, ZNF611, ZNF821

Column: mmc4.xlsx-xCell_signatures_txt-Unnamed_72
Caption: Multimedia component 4
Genes (89): ANKFY1, ANKRD55, ATG5, CLDN6, CLEC3B, COL14A1, COMMD9, CUEDC2, CXCL2, DHX16, DNAJC13, DPY19L4, EFR3A, EIF2B2, EIF3I, ELMO1, FBXL8, FCRL2, FKBPL, GANAB, GIPC1, GLDC, GLIPR1, GLRX2, GPR65, GPR68, GTF3C5, GYS2, H3C4, HAL, HGD, HPD, HSPA12A, IRF2BP1, KNTC1, LILRB4, LST1, MAML1, MAP4K5, MOBP, MPHOSPH10, MRM1, MTMR3, MYOZ1, MYOZ2, MYOZ3, N4BP3, NEFL, OBSCN, OGFR, PCOLCE, PDE4B, PDGFRB, PPP1R13L, PSMD7, PTH1R, RAD50, RBL1, RBX1, RGS6, RORB, RPRD2, SEMA6C, SERPINI1, SLAMF1, SLC30A5, SMNDC1, SP3, SRBD1, ST7, TACR3, TASL, THRAP3, TMEM115, TMEM127, TMEM70, TMPO, TMPRSS4, TNNT3, TPM2, TREM2, TRPC4AP, TYRP1, VTI1B, WTAP, YAP1, ZKSCAN3, ZNF415, ZNF500

Column: mmc4.xlsx-xCell_signatures_txt-Unnamed_73
Caption: Multimedia component 4
Genes (86): ARL8B, ARPP21, BEX1, BTAF1, BTBD1, CAPN11, CASZ1, CLDN1, CNPY2, DCHS1, DHX57, ELP1, ERAL1, ESYT1, EXOC1, FBXL4, FKBP15, GINS3, GPR65, GRB14, GSTA1, HABP2, HHEX, HPN, INTS15, IQSEC3, IRF2BP1, LBX1, LMTK1, LYVE1, LZTR1, MAPKAP1, MBTPS1, MKRN2, MTMR14, MTMR2, MUC7, NCOA4, NDUFAF1, NELL2, NFATC2IP, NHP2, NUP214, NXPH3, PADI2, PDE4D, PDGFB, PILRA, PKP3, PPIP5K2, PRKCG, PRPH2, PSMD13, PSMF1, RAB25, RANBP9, RIC3, RNF6, SCN1A, SEC14L5, SERPIND1, SERPINF1, SLC1A2, SNAP91, SNUPN, SPTLC1, SRP9, STAB1, TCF3, TFEC, TFG, TGOLN2, TMEM70, TMEM9B, TNFSF4, TNNT3, TP73, TRIM46, TROAP, TSGA10, UBA7, VAMP3, VCL, VSIG4, ZBTB16, ZNF37A

Column: mmc4.xlsx-xCell_signatures_txt-Unnamed_74
Caption: Multimedia component 4
Genes (85): APOBEC2, ARHGEF12, BAG3, BCL10, CCL18, CDK10, CDK2AP1, CDT1, CENPO, CFH, CHMP2A, CHMP7, CLEC4A, CLEC5A, COLQ, COPS6, CORIN, CYTH4, DIRAS3, DMTF1, DOK2, EID1, ERAL1, FKBP15, GTPBP4, GYS2, HAL, HPD, HPX, HSP90B1, KCNK12, KDM3A, KLK8, KLRG1, LONRF3, MKNK1, MRPL3, MTMR2, MYF6, MYOZ1, NCOA4, NID2, NOP10, NPPC, OBSCN, PCID2, PDGFRB, PDK4, PLN, PRDX4, PTPN4, PTPRN, PWP1, RETN, RRM1, SCRG1, SELP, SLC25A46, SLC30A5, SLC35B1, SLC6A12, SMAGP, SMC4, SMC6, SNPH, SPG21, SPIN1, STAB1, STX16, STX18, SURF2, TAOK2, TDRD7, TESK1, TMEM223, TMEM33, TNFSF18, TTLL4, TUB, TUBA1B, VCAM1, VIM, WARS1, ZNF174, ZNF221

Column: mmc4.xlsx-xCell_signatures_txt-Unnamed_75
Caption: Multimedia component 4
Genes (85): ABCB1, ADAM12, ALX1, ARHGAP15, ARID5B, ATP6V0E1, ATXN10, B3GALT2, B4GALT3, BAIAP2, BCAS2, BCL2L11, BCL2L13, CCL23, CDC37, CDCA3, COL14A1, DNAJC13, DYRK1B, EI24, FKBP15, FNDC3A, FRS2, GDF5, GPR65, H2BC17, HABP2, HGFAC, HPN, HRG, IL32, KCNK13, LDB3, LILRB4, LPAR3, METTL9, MRM1, MS4A4A, MTHFD2, MUL1, MYOC, NDST2, NPTN, NPTX1, NSFL1C, OSBPL11, PARK7, PLP1, POPDC2, PPP1R3C, PREB, PREPL, PSTPIP1, PTBP2, PTP4A2, PTPN7, PTPRR, RAB35, RCL1, RIN2, RPGRIP1, RRM2, S100A14, SERPIND1, SGSM3, SIGLEC1, SLC12A3, SLC25A12, SLC49A3, SPAG16, STMN2, SULF1, TGM3, THOP1, TLK1, TMEM123, TNFSF18, TOR1B, TSHR, TSPAN13, USP48, VPS4A, WDR11, YAP1, ZNF214

Column: mmc4.xlsx-xCell_signatures_txt-Unnamed_76
Caption: Multimedia component 4
Genes (85): AHDC1, ARHGAP33, ATP2C1, ATP6V1D, CBLC, CBX3, CCDC85C, CDK5R1, CEACAM21, CFH, CNKSR2, COG4, COX7A2L, DENND1A, DNAJC13, ELP1, EMILIN1, FAM107A, G6PC3, GPR68, HMGCS2, HPX, HSPH1, IGFBP1, ITGB1BP1, KCNAB2, MAT2B, MFAP5, MPHOSPH6, MPZL1, MRPL24, MXRA5, MYOD1, NCK2, NRCAM, PCDHGA9, PIAS1, PLAT, PLSCR1, PPM1F, PRMT3, PTGIS, PTPN9, PVALB, RAB7A, REM1, RIPK1, SEC24A, SERPIND1, SF3A1, SIM1, SIRT2, SKIC3, SLAMF8, SLC17A1, SLC35B1, SLC66A1, SNX11, SNX13, SOS1, SPIN1, SPOCK2, SPRING1, SRC, SYNPO2L, TDRD7, TECPR2, THPO, TLR7, TMEM115, TMEM126B, TMEM147, TMEM59L, TMEM9B, TPP2, TRMT61A, TSPO2, UPF2, USO1, VPREB1, XYLT2, ZBED5, ZFC3H1, ZFPL1, ZMYM4
